Gene lists read by software from the paper's tables and supplementary files (Rummagene). Names were converted to human gene symbols, whatever the organism studied; row order is not kept.

Genes (29): ASXL1, ATM, BCOR, CBL, CHEK2, DNMT3A, EZH2, IDH1, IDH2, ITK, JAK2, KIT, KRAS, MPL, NOTCH1, NRAS, PHF6, PPM1D, PTEN, RUNX1, SETBP1, SF3B1, SRSF2, STAG2, TET2, TP53, U2AF1, WT1, ZRSR2
Column: main.nxml-Table_2-NGS_analysis_n

Genes (33): ASXL1, BCOR, BRAF, CALR, CBL, CEBPA, CSF3R, DNMT3A, ETV6, EZH2, FLT3, GATA1, GATA2, IDH1, IDH2, JAK2, KIT, KRAS, MPL, MYD88, NOTCH1, NPM1, NRAS, PHF6, PTPN1, RAD21, RUNX1, SETBP1, SF3B1, SRSF2, TERT, TET2, TP53
Column: BLOODA_ADV-2023-012357-mmc1.pdf-0-Gene

Genes (27): ANKRD26, ASXL1, BCOR, CALR, CBL, CEBPA, CSF3R, DDX41, DNMT3A, ELANE, ETNK1, ETV6, EZH2, FLT3, GATA1, GATA2, IDH1, IDH2, JAK2, KIT, KRAS, MPL, NF1, NPM1, NRAS, PHF6, PTPN1
Column: BLOODA_ADV-2023-012357-mmc1.pdf-2-Gene

Genes (14): RUNX1, SETBP1, SF3B1, SMC3, SRP72, SRSF2, STAG2, STAT3, TERT, TET2, TP53, U2AF1, WT1, ZRSR2
Column: BLOODA_ADV-2023-012357-mmc1.pdf-3-RAD21

Genes (30): ANKRD26, ASXL1, BCOR, BCORL1, BRAF, CALR, CBL, CEBPA, CSF3R, DDX41, DNMT3A, ELANE, ETNK1, ETV6, EZH2, FLT3, GATA1, GATA2, IDH1, IDH2, JAK2, KIT, KRAS, MPL, NF1, NPM1, NRAS, PHF6, PPM1D, PTPN1
Column: BLOODA_ADV-2023-012357-mmc1.pdf-4-Gene

Genes (14): RUNX1, SETBP1, SF3B1, SMC3, SRSF2, STAG2, STAT3, TERT, TET2, TP53, U2AF1, UBA1, WT1, ZRSR2
Column: BLOODA_ADV-2023-012357-mmc1.pdf-5-RAD21

Genes (29): ARID1A, ASXL1, ASXL2, ATM, BCL10, BCL11B, BCL6, BCOR, BCORL1, BIRC3, BRAF, BRCC3, BTG1, BTG2, CALR, CARD11, CBL, CBLB, CCND3, CD58, CD70, CD79A, CD79B, CDKN2A, CDKN2B, CEBPA, CHD2, CNOT3, CREBBP
Column: BLOODA_ADV-2023-012357-mmc1.pdf-6-ANKRD26

Genes (29): CUX1, DDX3X, DDX41, DIS3, DNMT3A, DNMT3B, EBF1, EED, ELANE, EP300, ERCC6L2, ETNK1, ETV6, EZH2, EZR, FAS, FBXO11, FBXW7, FLT3, FOXP1, FYN, GATA1, GATA2, GATA3, GNA13, GNAS, GNB1, H1-5, TENT5C
Column: BLOODA_ADV-2023-012357-mmc1.pdf-6-CTCF

Genes (29): ID3, IDH1, IDH2, IDH3A, IKBKB, IKZF1, IKZF2, IKZF3, IL7R, INTS12, IRF4, IRF8, ITK, JAK1, JAK2, JAK3, JARID2, KDM5A, KDM5C, KDM6A, KIT, KLHL6, KMT2A, KMT2B, KMT2C, KMT2D, KRAS, LEF1, LRBA
Column: BLOODA_ADV-2023-012357-mmc1.pdf-6-HRAS

Genes (29): MAP3K14, MAPK1, MECOM, MED12, MEF2B, MPL, MXRA5, MYD88, NF1, NOTCH1, NOTCH2, NPM1, NRAS, P2RY8, PAX5, PDS5B, PDSS2, PHF6, PHIP, PIK3CA, PML, POT1, POU2AF1, POU2F2, PPM1D, PRDM1, PRPF40B, PRPF8, TENT4B
Column: BLOODA_ADV-2023-012357-mmc1.pdf-6-MAP2K1

Genes (29): RHOA, RIT1, RPL10, RPL5, RPS15, RPS2, RUNX1, SETBP1, SETD2, SETDB1, SF1, SF3A1, SF3B1, SGK1, SMC1A, SMC3, SOCS1, SPRY4, SRSF2, STAG1, STAG2, STAT3, STAT5A, STAT5B, STAT6, STK11, STK35, SUZ12, SWAP70
Column: BLOODA_ADV-2023-012357-mmc1.pdf-6-RBBP4

Genes (18): CDC50A, TNF, TNFAIP3, TNFRSF14, TP53, TRAF3, TYW1, U2AF1, U2AF2, UBR5, VPS13B, VPS13C, VWF, WT1, XBP1, XPO1, ZNF471, ZRSR2
Column: BLOODA_ADV-2023-012357-mmc1.pdf-6-TET3

Paper: PMC11222944
